Paper: PMC8809884
Gene lists read by software from the paper's tables and supplementary files (Rummagene). Names were converted to human gene symbols, whatever the organism studied; row order is not kept.

Column: NIHMS1740920-supplement-Source_Data_Ext_Fig_2.xlsx-Ext_Fig_2a-Expression_Heatmap_of_CAF_Subtype_Genes_in_LOG2_RPM; NIHMS1740920-supplement-Source_Data_Fig_5.xlsx-Fig_5b-Expression_Heatmap_of_CAF_Subtype_Genes_in_LOG2_RPM
Caption: Source data for Fig. 2, 3, 4, **5**
Genes (20): PDGFRA, DPT, TPM1, CFD, CXCL12, CXCL8, AGTR1, CXCL1, IL6, MMP11, POSTN, TPM2, CXCL2, ACTA2, MYL9, LMNA, HOPX, CCL2, TAGLN, HAS1

Column: NIHMS1740920-supplement-Source_Data_Fig_5.xlsx-Fig_5a-Expression_Heatmap_of_EMT_Genes_in_LOG2_RPM
Caption: Source data for Fig. 2, 3, 4, **5**
Genes (14): COL12A1, FBN1, POSTN, COL5A2, COL11A1, COL6A3, NTM, PRRX1, TPM2, FAP, SPARC, DPYSL3, COL1A2, COL3A1
